Paper: PMC10769395 (part 3 of 6)
Source: Rummagene, which extracts columns of genes from supplementary tables. Genes are given as human symbols even where the study used another organism, and not in the table's order.

Column: media-2.xlsx-S2F_GO_Repressed_EF_genes-Unnamed_45
Genes (49): PDLIM1, PRKCA, JUNB, MMP24, TGFBR2, NDRG4, LOX, NEDD9, PLXNC1, PTN, MSX2, SEMA6B, PRICKLE1, DDR1, LRP1, PALLD, NRP1, THBS3, GADD45B, SEMA3C, EFEMP2, LAMB1, NID1, ADAMTSL5, VEGFC, PLXNA1, MYO1E, VDR, PDGFRA, MMP19, SEMA3B, PHACTR2, ITGA11, PML, PTPRJ, STRA6, NTN4, CREB3, ADPRHL1, SNAI2, PTCH1, TRIO, MMP14, SRC, RAPGEF2, PPARD, TNXB, TAGLN, TPM1

Column: media-2.xlsx-S2F_GO_Repressed_EF_genes-Unnamed_46
Genes (51): MYH9, PTPRJ, NID1, NCSTN, PPL, LAMB2, LAMA5, ARHGEF17, WLS, TNXB, LSP1, TGFB2, SOCS1, COL5A3, PDGFRA, RDH10, SEMA4B, TRIOBP, TFPI2, MVP, PRKCA, SERPINE1, HSPG2, PTHLH, PTN, SEMA6B, RIN2, ZYX, MMP19, ALPK2, TCF7L2, ADAM9, PTCH1, LIF, LOX, PDLIM7, VCL, RAP1B, MAPK8IP3, LTBP1, PLXNC1, PICALM, ITGA11, CCN3, PROS1, MYLK3, VEGFC, NFKB1, MICALL2, TINAGL1, HTRA1

Column: media-2.xlsx-S2F_GO_Repressed_EF_genes-Unnamed_47
Genes (52): ITGA11, AJUBA, ARID5B, PTPRB, ADAM19, KLF7, CSF1, PDGFRA, SEMA4B, PROS1, WNT7B, NKX3-1, PDGFA, TNFRSF21, VCL, SEMA3C, SEMA6B, TEAD1, QSOX1, RHOBTB1, SDC4, PTPRJ, SPARC, LOXL1, VEGFC, FZD6, ADAMTS16, VWA1, PARVA, HEYL, LIMS2, TGFBR2, VLDLR, LAMB3, PLEC, SPRY2, PTN, OGN, PALLD, TGFB2, LTBP2, MYH9, MICAL2, MMP2, CREB5, S100A6, ITGB3, NOTCH2, LOX, SCN1B, ADPRHL1, COL5A3

Column: media-2.xlsx-S2F_GO_Repressed_EF_genes-Unnamed_48
Genes (47): SDC1, PALLD, PDGFC, LOXL2, PLEKHA2, SCN1B, WNT7B, NRP2, LOXL1, CREB5, TRIOBP, NOTCH2, PDGFA, SNAI2, TEAD3, HEG1, CREB3, ALPK2, SEMA4B, FZD6, SEMA3F, STON1, ADAM9, THSD4, LAMC1, TGFBR3, PHACTR2, PLXNA3, SEMA3B, SRC, PARVA, PTPRJ, PCSK1, S100A2, CREB3L2, NFKB1, SMAD3, RORA, NPNT, COL18A1, MYO1E, PDGFRA, QSOX1, PCOLCE, RAB27B, FN1, SEMA3C

Column: media-2.xlsx-S2F_GO_Repressed_EF_genes-Unnamed_49
Genes (47): VEGFC, RAP1B, LDB3, PDGFA, SDC2, SEMA3C, THBS1, LAMC2, PDGFC, SDC4, WNT5B, TGFB2, NEXN, CEACAM1, NES, ARHGEF17, NKX3-1, SEMA3F, PTX3, LOXL2, NINJ1, TLN2, TNIK, GRHL3, S100A3, MMP2, CREB3, ADAM9, PICALM, NRP1, PRKCA, TPM1, RTN4, PLAU, SPARC, ITGAV, LRP1, CRIM1, SVIL, DOCK5, ITGA11, COL25A1, SEMA3B, SRC, RARB, SAT1, CRISPLD2

Column: media-2.xlsx-S2F_GO_Repressed_EF_genes-Unnamed_50
Genes (45): S100A4, SEMA3F, DST, TLN2, PLXNC1, PML, PDGFRA, COL5A3, SPOCK1, PRKCA, PLXNA3, BCL10, PDLIM4, BOC, WNT7B, ITGB3, SPRY4, ADAMTS16, MAML2, NEXN, SDC1, KLF7, S100A10, THBS3, NES, TGFBI, ITGA11, PICALM, PLAAT4, PDLIM1, MYLK3, MFGE8, SRC, MRAS, LRP1, LOX, TRIO, SMAD3, PALLD, PDGFC, NOTCH2, TGFB2, MSX2, EMILIN2, RHOBTB1

Column: media-2.xlsx-S2F_GO_Repressed_EF_genes-Unnamed_51
Genes (44): PTPRJ, TFPI, TMSB4X, MSRB2, TRIO, VEGFC, MMP2, PHLDB2, VSTM2L, SERPINE2, PALLD, PIM1, TNIK, S100A11, CYTH3, MFGE8, S100A6, GNG12, SCUBE3, MYO1E, CELSR1, RSPO3, NRP2, SDC2, WNT2B, SEMA6B, FUT8, ARID5B, NEXN, CCN3, TRIOBP, BOC, PDLIM1, SDC1, TGFBI, KLF7, PTN, CREB3L1, SOCS3, TGFBR2, SRC, MYLK3, LOXL1, TRPM2

Column: media-2.xlsx-S2F_GO_Repressed_EF_genes-Unnamed_52
Genes (39): PDGFC, SDC4, FZD6, CCDC80, S100A10, MMP2, TRPM2, ADGRG1, SOCS1, SDC2, SDC1, CILP2, THBS1, MMP14, PDLIM7, MMP24, LIMCH1, VSTM2L, TNXB, CELSR1, PLAT, MYH9, TGFBR3, IL31RA, S100A11, PLXNA3, TGFB2, SEMA4B, BOC, SERPINE1, NRP2, PLD1, VEGFC, LDB3, TNIK, RORA, LOXL2, NEDD9, NRP1

Column: media-2.xlsx-S2F_GO_Repressed_EF_genes-Unnamed_53
Genes (41): SNAI2, TGM2, MMP19, MMP14, PALLD, RTN4RL1, TRIO, PML, CHST2, RIPOR2, THBS3, SDC3, NPNT, S100A11, VSTM2L, PLXNA3, MMP23B, NRP1, SEMA3B, VEGFC, PLXNC1, TGFBR2, LTBP1, SEMA3C, SEMA3F, PDGFA, SELPLG, MICAL2, SDC4, MAP4K3, PLAU, SRC, MRAS, NRP2, CREB3L2, TPM1, PDLIM1, ITGA11, NEXN, NEDD9, NOTCH2

Column: media-2.xlsx-S2F_GO_Repressed_EF_genes-Unnamed_54
Genes (39): SRC, LTBP2, SPARC, MSRB2, DHRS3, PLEC, SPEG, BOC, MYH9, NEXN, SELPLG, SPRY1, NRP1, SEMA3B, ADAMTS1, MMP19, NES, CREB3L1, NREP, TGFBR2, SNAI2, MAPKAPK2, PALLD, EBI3, PDGFRA, COL5A3, SEMA6B, TNIK, KLF7, TNXB, PTN, S100A13, ADA, TPM1, PPARD, TPM2, VCL, NRP2, NPPB

Column: media-2.xlsx-S2F_GO_Repressed_EF_genes-Unnamed_55
Genes (36): RAPGEF2, MYH9, SELENOP, PKD2, VCL, NRP2, LUM, CD44, BOC, CLIP2, FSTL3, KLF7, SPRY2, MSX2, POSTN, SDC1, MAPKAPK2, SPARC, OBSL1, LDB3, SPON2, PRKCA, VSTM2L, PDLIM7, LIMCH1, ADAMTS1, SSTR2, SEMA4B, NTN4, MYO1E, PDGFA, NRP1, PPARD, VDR, PIK3IP1, STAT2

Column: media-2.xlsx-S2F_GO_Repressed_EF_genes-Unnamed_56
Genes (37): POSTN, STX4, PPL, AKAP13, ZEB1, VLDLR, SRC, ADGRG1, SPRY1, PRKCA, ZYX, HGF, MYO1E, TFPI2, NINJ1, SPARC, ARHGAP5, CORO1C, ADAMTS1, NRP1, MFAP4, PLXNC1, NFAT5, PDGFRA, CD70, PALLD, SDC2, NRP2, SEMA3C, MYH9, VDR, LIMS2, VSTM2L, MMP24, SRPX2, PRSS23, PTCH1

Column: media-2.xlsx-S2F_GO_Repressed_EF_genes-Unnamed_57
Genes (35): NRP1, WNT7B, SPRY2, CEMIP2, THBS1, PTGER4, MICAL2, LAMA5, LMOD1, CDON, TNIK, INA, PTPRB, EXT1, MYO1E, ITGA11, SRC, RIPOR2, NKX3-1, VEGFC, FERMT2, FZD6, PROS1, CAPN2, SDC4, KDM5B, SEMA6B, TGFB2, ETS1, ADAMTS7, PDGFRL, STK38L, STX4, NINJ1, MMP2

Column: media-2.xlsx-S2F_GO_Repressed_EF_genes-Unnamed_58
Genes (34): NKX3-1, HDAC9, FBN1, NOTCH2, TGFB2, PDLIM1, PCDH18, NINJ1, SEMA3B, RORA, SEMA3F, FYN, RARB, SDC1, MMP11, FLNB, LGR4, MXD4, TNIK, ABI3BP, SEMA4B, TGFBR2, STX4, PLXNC1, SYT11, ANKRD1, WNT7B, SRPX2, PLAT, TRIOBP, TLE4, RIPOR2, PDGFA, OBSL1

Column: media-2.xlsx-S2F_GO_Repressed_EF_genes-Unnamed_59
Genes (37): TMSB4X, PDGFRA, TFPI, CCN3, SDC4, GPNMB, CORO1C, PLXNC1, MMP13, NOTCH2, OLFML2B, CTNNBIP1, SRPX2, PML, SPRY1, NCSTN, PALLD, TGFBR2, KIFAP3, TMOD2, TGFBR3, FZD6, TNFRSF12A, FYN, LATS2, MYOF, NKX3-1, MAFF, PICALM, TGFB2, IL4R, MICAL2, FBLIM1, LMOD1, SEMA3C, SAT1, STAT2

Column: media-2.xlsx-S2F_GO_Repressed_EF_genes-Unnamed_60
Genes (33): SEMA3C, SHROOM3, HGF, GPNMB, NRP2, LEFTY2, KIRREL1, MMP14, ANKRD1, PTN, AMOTL2, CCN3, IL6ST, TRIOBP, ABI3BP, EHD2, PLAT, UGCG, EMILIN2, GRHL3, KLF7, LMOD1, CD274, NOTCH2, THBS1, TGFB2, CREB3, SERPINE1, RHOBTB1, EFEMP2, LATS2, SRC, TCF7L2

Column: media-2.xlsx-S2F_GO_Repressed_EF_genes-Unnamed_61
Genes (36): PDGFA, TRIOBP, WNT5B, DISC1, LDB3, TFPI, KLF10, PLXNA3, TGFB2, PTPRG, SERPINE1, THBS1, NUPR1, IL7R, ANKRD1, HGF, SPTBN5, GRHL3, TMSB4X, LIMS2, VEGFC, TMOD2, NRP1, MMP19, COL5A3, TGM2, LEFTY2, PARVA, JUN, CCN3, TGFBI, NRP2, SEMA6B, CREB3, PDGFC, PALLD

Column: media-2.xlsx-S2F_GO_Repressed_EF_genes-Unnamed_62
Genes (35): WNT5B, SEMA6B, TMOD2, CD274, PDGFRA, THBS1, NDRG4, PLXNA3, NID1, TPM1, PLXDC1, NRP1, CRIM1, HEYL, AKAP13, AMOTL2, TGFBR2, LRP1, PARVA, ARHGAP24, ITGA4, TNIK, PTPRJ, TGFB2, THBS3, PDGFA, LDB3, ZFP36, SERPINE1, TIMP2, SEMA4B, PAG1, BCL10, VEGFC, ADAMTSL4

Column: media-2.xlsx-S2F_GO_Repressed_EF_genes-Unnamed_63
Genes (35): VEGFC, TMSB4X, SEMA3B, MYOF, SEMA4B, PDGFRA, NEXN, EPPK1, PKD2, ITGAV, SERPINE1, HEG1, LIMA1, EFEMP2, SOCS3, RAP1B, MMP13, TGFBR3, RASSF4, PLXNC1, SEMA3C, ARHGAP24, EHD2, TGFBR2, TENM2, NTN4, ADAMTS7, PDGFC, PDGFA, SRC, COL18A1, ZYX, MAPK8IP3, OBSL1, VDR

Column: media-2.xlsx-S2F_GO_Repressed_EF_genes-Unnamed_64
Genes (36): AJUBA, NTN4, TNFRSF21, PALLD, ADAM9, ARHGEF10L, TPM1, TGFB2, PCOLCE, SPRED1, SEMA3C, HEYL, IGDCC4, KLF2, ANKRD1, KCNN4, PDGFRA, WNT7B, PRKCA, THBS1, WNT9A, TINAGL1, CELSR1, PKD2, VWA1, JAK3, SRC, SPTBN5, VCL, RIN2, MSRB2, BOC, RSPO3, ARHGAP24, SOCS1, SERPINE1

Column: media-2.xlsx-S2F_GO_Repressed_EF_genes-Unnamed_65
Genes (34): SEMA6B, VMP1, MICALL2, PDGFA, VEGFC, AMOTL2, LAMA2, WNT2B, AJUBA, TMOD2, THSD4, NRP2, ANKRD1, THBS3, SLC38A2, PALLD, PRKCA, LEFTY2, PTPRB, MYLK3, TNFRSF25, DCBLD2, VWA1, MICAL2, PKD2, GDF5, PARVA, LIMS2, RSPO3, VCL, OBSL1, PLAU, LRP12, PLXNA3

Column: media-2.xlsx-S2F_GO_Repressed_EF_genes-Unnamed_66
Genes (31): LAMB1, SEMA4B, ADPRHL1, COL18A1, PLXNA3, PRICKLE1, PTPRB, THSD4, PML, H3C6, WNT9A, SPRY1, RORA, WNT7B, SHROOM3, EFEMP2, VLDLR, ZFP36, H2AC6, NRP2, FYN, TLN2, LRP12, NRP1, PARVA, LIMA1, TGFBR2, PLEKHA2, PLEC, TNXB, CORO1C

Column: media-2.xlsx-S2F_GO_Repressed_EF_genes-Unnamed_67
Genes (34): RORA, PLXNA3, LAMB2, BACE1, NRP2, PDE5A, SAT1, PLEKHG5, VCL, FZD6, VSIR, RTN4, VSTM2L, SOCS3, CRISPLD2, ARHGEF10L, NEXN, PDLIM2, PRKCA, CDON, PLOD2, PLPP1, SEMA3B, SPRY2, TBC1D23, SPTBN5, TFPI2, ADAMTS1, RHOB, AJUBA, SEMA3C, COL18A1, RDH10, TGFBR3

Column: media-2.xlsx-S2F_GO_Repressed_EF_genes-Unnamed_68
Genes (32): TCF7L2, SAT1, VEGFC, LOXL4, MICAL1, LAMC1, GPCPD1, NFKBIZ, PTCH1, LMOD1, NRP1, CRISPLD2, BOC, RTN4, TRIO, GARIN1A, GDF5, IGFN1, FZD6, PRKCA, PDE5A, HSD3B7, AKAP12, SDC3, NES, ADGRG6, INA, ARNT2, PARVA, RHOC, SEMA3C, ADAMTS16

Column: media-2.xlsx-S2F_GO_Repressed_EF_genes-Unnamed_69
Genes (29): AKAP12, FAT3, FYN, FERMT2, SCARF2, DOCK5, MMP23B, TCF7L2, CLIP3, EMILIN2, TGFB2, ZYX, MICALL2, VEGFC, NPNT, KDM5B, RAPGEF2, ADGRG1, HEYL, SCN3B, HEG1, NRP1, PLEKHG5, CREB3L1, PTPRB, PHACTR2, HTRA1, NEXN, LGALS1

Column: media-2.xlsx-S2F_GO_Repressed_EF_genes-Unnamed_70
Genes (30): PARVA, TGFB2, MICALL1, NEXN, CUL7, RORA, ZYX, SHROOM3, GNG12, LHFPL2, TGFBI, LIF, NUAK2, RIPOR2, SDC1, COL25A1, HDAC9, ADAMTS14, ANKRD1, HSD3B7, POFUT2, FRMD6, BOC, ADAMTS1, CTSF, POPDC2, TRIOBP, CD276, GNAI1, NREP

Column: media-2.xlsx-S2F_GO_Repressed_EF_genes-Unnamed_71
Genes (29): RSPO3, PLEKHG5, SDC2, PTGES, GFPT2, CGNL1, VSTM2L, BOC, NEXN, ABHD2, TMOD2, RIPOR2, CMTM3, GDF5, KIFAP3, LIMK1, TGFBR2, CEMIP2, SAT1, PALLD, EMILIN2, PDGFC, PDLIM2, CCDC80, TGFBI, PRKCA, STRA6, ADAM19, HEYL

Column: media-2.xlsx-S2F_GO_Repressed_EF_genes-Unnamed_72
Genes (27): CILP2, TGFBR2, BCAR3, RAPGEF2, CCDC80, TGFBR3, STX4, SRPX2, SDC4, FHDC1, TLN2, SPRY2, MICAL1, VSTM2L, MAPK8IP3, ANKRD1, ADAM9, EFEMP2, KIF21B, WNT5B, FAT3, PDLIM2, RAP1B, TNIK, OLFML2A, BOC, TANK

Column: media-2.xlsx-S2F_GO_Repressed_EF_genes-Unnamed_73
Genes (26): ENDOD1, STAT2, VSTM2L, P4HA2, MYLK3, MICALL2, TGFBR3, SRC, SYT11, TXNRD3, DOCK5, CMTM3, NPNT, EBI3, NDRG4, THBS1, ADAMTS16, LATS2, EFEMP2, FAT3, COL5A3, ADAM9, TGFB2, SPARC, GPNMB, SPRY1

Column: media-2.xlsx-S2F_GO_Repressed_EF_genes-Unnamed_74
Genes (25): MAFF, THBS1, NUAK2, ZEB1, PAG1, ACTA2, NPNT, VSTM2L, LGR4, VEGFC, CD44, STRADB, LIMA1, NRP2, ADAMTS1, TGFBR2, BICC1, CREB3, ADPRHL1, MYOF, SPRY2, WNT5B, TNFRSF12A, TGFB2, CD24

Column: media-2.xlsx-S2F_GO_Repressed_EF_genes-Unnamed_75
Genes (25): NRP1, EHD3, AMOTL2, CAPN2, SPEG, CTNNBIP1, SEMA6B, TGM2, KLF2, WNT7B, SDC3, THBS1, MYLK3, PLXNA3, RTN4RL1, ARID5B, SHROOM3, TGFB2, CGNL1, LUM, ACTG2, VEGFC, AMIGO2, FRMD6, GRHL3

Column: media-2.xlsx-S2F_GO_Repressed_EF_genes-Unnamed_76
Genes (24): TPM1, ATF3, FHDC1, SERPINE1, TGFBI, TANC1, HEG1, MPZL1, IFITM2, CD24, PARVA, SEMA4B, WNT7B, CAPN6, RFLNA, IFI30, TIMP2, TNFSF15, ADPRHL1, PJVK, EHD2, CREB3L2, MICAL1, NRP2

Column: media-2.xlsx-S2F_GO_Repressed_EF_genes-Unnamed_77
Genes (21): SEMA3C, NRP1, MYLK3, ALPK2, EBI3, SHROOM3, GPNMB, NRP2, NFAT5, SELENOP, GNG12, TNXB, HEG1, CD44, CLIP4, SPARC, TGFBR2, PLXDC1, MAPKAPK2, WNT5B, SOCS1

Column: media-2.xlsx-S2F_GO_Repressed_EF_genes-Unnamed_78
Genes (21): HEG1, SOCS3, KDM5B, MICAL1, SHROOM3, TGFB2, TGFBR3, ADAM19, GDF5, PLXNC1, ARHGAP24, ADPRHL1, RAPGEF2, CDH3, FERMT2, KIFAP3, NRP1, GRHL3, MICALL2, PRICKLE1, BIN1

Column: media-2.xlsx-S2F_GO_Repressed_EF_genes-Unnamed_79
Genes (22): SPRED1, ADGRG1, SOCS3, CPE, ADAM19, TGM2, CDKN1A, FRMD6, ALPK2, PTP4A3, NDRG4, RRAS2, FSTL3, NTN4, TNS2, EPPK1, STRA6, CSF1, DOCK5, ADAM9, MVP, THSD4

Column: media-2.xlsx-S2F_GO_Repressed_EF_genes-Unnamed_80
Genes (22): BCL10, PLD1, NPNT, MICALL2, SRPX2, SPRY2, ADAMTS7, CABLES1, CSF1, THBS1, RBM24, RFLNA, WLS, EPPK1, AJUBA, SEMA6B, COL18A1, ADGRG1, MORC3, CCN2, RAPGEF2, ADAM9

Column: media-2.xlsx-S2F_GO_Repressed_EF_genes-Unnamed_81
Genes (18): VDR, EFNA1, CD274, FERMT2, RAPGEF2, CUL7, DCBLD2, DDAH1, DOCK11, MAPK8IP3, LOXL4, ARHGAP24, P4HA2, ATF3, SEMA4B, COL18A1, MRAS, CYTH3

Column: media-2.xlsx-S2F_GO_Repressed_EF_genes-Unnamed_82
Genes (16): STON1, CUL7, EFNA5, KLF5, RTN4RL1, CGNL1, VEGFC, ADGRG1, SEMA3C, CLCF1, CDH3, SH3BP4, NEXN, RIN2, RSPO3, ADAMTS1

Column: media-2.xlsx-S2F_GO_Repressed_EF_genes-Unnamed_83
Genes (19): AJUBA, EPAS1, ANKRD1, NUPR1, PDGFRA, BOC, CHST2, WNT7B, MMP24, PDGFC, SPRED1, ADA, RCAN1, SDC3, CEMIP2, SEMA3C, ITGA1, FHDC1, CRIM1

Column: media-2.xlsx-S2F_GO_Repressed_EF_genes-Unnamed_84
Genes (17): ANXA2, FLNB, FZD6, F2R, CEMIP2, MYLK3, SRPX2, ITGA4, TEAD1, FAT3, MMP24, PDGFC, RTN4, EBI3, FSTL1, PRICKLE1, TNFRSF21

Column: media-2.xlsx-S2F_GO_Repressed_EF_genes-Unnamed_85
Genes (18): EFEMP2, MYL6, FSTL3, ADAMTS7, APOE, FRMD6, SRPX2, FGF1, SMURF2, IL17RD, ADPRHL1, RDH10, ITGA11, VSIR, NRP2, ITGB3, TEAD3, CD274

Column: media-2.xlsx-S2F_GO_Repressed_EF_genes-Unnamed_86
Genes (17): NFAT5, EFEMP2, SPRY4, NCSTN, SMURF2, ANGPTL2, ADAMTS14, ADAMTS16, MDK, IL4R, SVIL, LATS2, VSTM2L, TNFRSF12A, ARID5B, NRP1, AQP3

Column: media-2.xlsx-S2F_GO_Repressed_EF_genes-Unnamed_87
Genes (18): KIFAP3, TNFRSF12A, AMOTL2, NPNT, IL6R, RFLNA, MMP14, LAMA2, RIPOR2, EFEMP2, LYST, DOCK5, TAX1BP3, CLCF1, BCL10, ARID5B, CLDN4, IL31RA

Column: media-2.xlsx-S2F_GO_Repressed_EF_genes-Unnamed_88
Genes (18): RCAN1, ROR1, ADAMTSL4, TCF7L2, NFKB1, CD274, MAFF, NPNT, FAP, IL7R, PARVA, ADGRG1, KRT80, COL5A3, MYLK3, P3H2, AMOTL2, WNT5B

Column: media-2.xlsx-S2F_GO_Repressed_EF_genes-Unnamed_89
Genes (16): AQP1, CELSR1, VSIR, LRRC15, PLAU, TGFB2, ERRFI1, TYMP, P3H2, NUPR1, JAK3, PLXDC1, IL31RA, ADA, KCNN4, LIMS2

Column: media-2.xlsx-S2F_GO_Repressed_EF_genes-Unnamed_90
Genes (17): NPNT, CREB5, ARHGAP5, PARVA, PLXNA3, NFKBIZ, MYO5B, CNN1, MICAL2, GAS6, HEG1, GLIPR2, EFEMP2, TPM1, NTN4, SPARC, CTNNBIP1

Column: media-2.xlsx-S2F_GO_Repressed_EF_genes-Unnamed_91
Genes (17): NPPB, CDON, SRC, FLNB, CYP1B1, VSIR, RAB7B, CUL7, CD276, PDGFC, HRH1, COL18A1, TPM2, CREB3, STRA6, PLXDC1, CAVIN1

Column: media-2.xlsx-S2F_GO_Repressed_EF_genes-Unnamed_92
Genes (15): MYH9, SPRY1, COL18A1, CCN1, SERPINE1, EMILIN2, NINJ1, PLXDC1, GPCPD1, GNG12, RAB43, TEAD1, NDRG4, HEG1, HGF

Column: media-2.xlsx-S2F_GO_Repressed_EF_genes-Unnamed_93
Genes (15): COL18A1, SPRY2, OPHN1, WNT5B, CD24, HMOX1, ARHGAP24, LOXL4, MAP4K3, APOE, TEAD3, STRA6, THBS1, CREB3L2, IL6R

Column: media-2.xlsx-S2F_GO_Repressed_EF_genes-Unnamed_94
Genes (15): PDGFA, CREB3L1, ARSB, ADAM9, COLEC12, COL18A1, KDM5B, COL25A1, MAP4K3, UGCG, EPPK1, RSPO3, CUL7, IGF2R, LGALS3

Column: media-2.xlsx-S2F_GO_Repressed_EF_genes-Unnamed_95
Genes (15): MAPKAPK2, ZNF503, PIK3IP1, OBSL1, LOXL4, ARHGAP24, ADAMTS14, VDR, CEACAM1, CEMIP2, PCSK1, SMTN, LOX, PRICKLE1, JUN

Column: media-2.xlsx-S2F_GO_Repressed_EF_genes-Unnamed_96
Genes (14): SPRED1, EFNA1, ADAMTS16, MDK, PDLIM4, LSP1, PIK3IP1, SRPX2, RSPO3, COL8A2, HEG1, TP53INP1, PRKCA, ADAMTS1

Column: media-2.xlsx-S2F_GO_Repressed_EF_genes-Unnamed_97
Genes (11): S100A16, EFEMP2, EMILIN2, PRSS23, MMP2, SCUBE3, PRICKLE1, NRP1, PCSK1, NFKB1, MCC

Column: media-2.xlsx-S2F_GO_Repressed_EF_genes-Unnamed_98
Genes (10): PDLIM7, PDGFRA, PTPRG, ADAMTS14, JAG1, STK38L, NINJ1, SPRED1, P4HA3, TNFRSF12A

Column: media-2.xlsx-S2F_GO_Repressed_EF_genes-Unnamed_99
Genes (9): SERPINE2, CCN3, PHACTR2, ANXA2, ADAMTS16, CORO1C, DACT1, IRF1, TNIK

Column: media-2.xlsx-S2F_GO_Repressed_EF_genes-Unnamed_100
Genes (9): CARD10, CCN2, AMOTL2, LATS2, NOTCH2, SCUBE3, STRA6, PDGFA, ARHGEF17

Column: media-2.xlsx-S2F_GO_Repressed_EF_genes-Unnamed_101
Genes (9): MRAS, P4HA3, CD274, ARID5B, PTGER4, PDGFRA, EPPK1, CYP1B1, LGR4

Column: media-2.xlsx-S2F_GO_Repressed_EF_genes-Unnamed_102
Genes (8): PLAU, PARVA, STAT2, PDGFC, SPRED1, ECM2, ADAMTSL5, LIMCH1

Column: media-2.xlsx-S2F_GO_Repressed_EF_genes-Unnamed_103
Genes (8): ADM, CBLN3, PALLD, CTNNBIP1, TCF7L2, RASSF4, EXT1, PLD1

Column: media-2.xlsx-S2F_GO_Repressed_EF_genes-Unnamed_104
Genes (7): TNIK, WNT7B, C3, FOXC1, AJUBA, PLXDC1, PTPRJ

Column: media-2.xlsx-S2F_GO_Repressed_EF_genes-Unnamed_105
Genes (6): HEG1, EHD2, WNT2B, FOXC1, GAS6, TRPM2

Column: media-2.xlsx-S2F_GO_Repressed_EF_genes-Unnamed_106
Genes (6): WNT9A, B4GALT1, HSPG2, VEGFC, SPTBN5, SHROOM3

Column: media-2.xlsx-S2F_GO_Repressed_EF_genes-Unnamed_107
Genes (6): FZD6, GPM6B, GRHL3, NINJ1, AMOTL2, RIPOR2

Column: media-2.xlsx-S2F_GO_Repressed_EF_genes-Unnamed_108
Genes (6): HAS3, NPPB, GPNMB, ARHGEF10L, STRA6, HEYL

Column: media-2.xlsx-S2F_GO_Repressed_EF_genes-Unnamed_109
Genes (6): PARVA, PML, WNT5B, NDRG4, CCN1, CREB3

Column: media-2.xlsx-S2F_GO_Repressed_EF_genes-Unnamed_110
Genes (6): COL18A1, MAML2, PDLIM2, MATN2, KLF2, LRP12

Column: media-2.xlsx-S2F_GO_Repressed_EF_genes-Unnamed_111
Genes (6): APOE, PLEKHG5, DDAH1, NUAK2, ARHGAP24, MYO1E

Column: media-2.xlsx-S2F_GO_Repressed_EF_genes-Unnamed_112
Genes (6): HSD3B7, FRMD6, CEMIP2, PDGFRA, AXL, RSPO3

Column: media-2.xlsx-S2F_GO_Repressed_EF_genes-Unnamed_113
Genes (6): PRICKLE1, CMTM3, QSOX1, EMILIN2, CAMK2D, DOCK3

Column: media-2.xlsx-S2F_GO_Repressed_EF_genes-Unnamed_114
Genes (6): PTX3, RDH10, ADM, CREB3L1, MYL6, JUNB

Column: media-2.xlsx-S2F_GO_Repressed_EF_genes-Unnamed_115
Genes (5): APOE, SCN1B, SPRED1, NEDD4, TGFBI

Column: media-2.xlsx-S2F_GO_Repressed_EF_genes-Unnamed_116
Genes (5): SCN3B, ERCC6, ADAMTS16, MMP23B, PLAT

Column: media-2.xlsx-S2G_GO_Activated_EF_genes-Unnamed_7
Genes (40): H2AZ1, NCAPD2, CENPA, MCM2, BRCA2, PLK1, CCND1, ATP5MC1, CDC25A, POLD1, LMNB1, DDB2, FEN1, POLE2, LIG1, SMC4, BRCA1, DNA2, BLM, BIRC5, PCNA, ACTN2, ARRB2, BARD1, CENPC, CENPI, CDK1, CDKN2D, ASNS, CDK2, FANCA, CCNA2, MSH6, CCNB1, CALM1, BUB1, ACTL6A, FANCD2, ARL2, MCM4

Column: media-2.xlsx-S2G_GO_Activated_EF_genes-Unnamed_8
Genes (60): CCNA2, BCL7A, SMC4, MSH2, CHEK1, RHOH, POLA1, H2AZ1, CENPC, CDK1, BUB1, LIG1, BLM, CDC25C, INCENP, CCNB1, ITGB3BP, PCNA, NCAPD2, GLA, PLK1, DDB2, CEP135, MAD2L2, FANCB, MCM4, FANCD2, MCM6, POLD1, BARD1, CENPA, FKBP4, CENPN, DDX11, ASNS, SMC2, DNA2, ARRB2, BRCA1, MCM2, HSP90AA1, HMGB1, HMMR, ARL2, CDC25A, MAPT, CENPF, CDK2, CALM1, RFC1, CDC20, BIRC5, MCM3, CCND1, DHFR, POLE, FEN1, BRCA2, MRE11, BUB1B

Column: media-2.xlsx-S2G_GO_Activated_EF_genes-Unnamed_9
Genes (68): MCM7, SMC2, MCM6, CENPQ, POLD3, ARL2, MCM2, POLE, BUB1, CALM1, ASNS, CENPH, BCL7A, PCNA, POLA1, CKAP5, SMC4, NEK2, FANCD2, FANCG, CDC20, CEP135, STMN1, BUB1B, HSP90AA1, MSH5, FKBP4, BLM, TOP2A, CCND1, LIG1, DDX11, NTHL1, CCNF, FEN1, CHEK1, CCP110, NCAPD3, CCNA2, CKS2, MCM4, CENPC, INCENP, NCKAP1L, SPAST, MRE11, RUVBL1, BRCA1, BRCA2, CCNB2, KIF4A, POLD1, E2F1, CENPI, CCNB1, MSH2, AURKB, DNA2, MCM3, POLE2, BARD1, CDK1, CDC25A, CENPA, CDK2, CENPE, RFC2, FANCB

Column: media-2.xlsx-S2G_GO_Activated_EF_genes-Unnamed_10
Genes (80): POLA1, TRIP13, PRIM1, BCL7A, RFC3, MCM6, FEN1, NCAPD2, MCM7, HMGB1, CDC25A, CEBPG, CENPA, BARD1, BUB1B, FANCB, H2AZ1, INCENP, CALM1, FANCG, FANCD2, BLM, DNA2, ESPL1, NCAPH, NCKAP1L, MRE11, CDC25C, RAD51, MCM3, LIG1, CDC20, PLK4, CHEK1, CENPF, CKAP5, MCM5, PCNA, TIMELESS, CDK1, NTHL1, NCAPD3, FKBP4, CCNA2, SSRP1, MCM2, NCAPH2, FANCA, POLD1, FANCM, CCP110, BRCA2, CENPM, NSD2, POLE2, CCNB1, MSH5, MCM4, CENPE, BRCA1, SMC2, PCLAF, CDK5RAP2, POLE, CDKN3, BUB1, ENDOG, CENPN, CCND1, CENPC, KIF11, CDK2, AURKB, PLK1, NEK2, ORC1, DDX11, MAPT, DDB2, HSP90AA1

Column: media-2.xlsx-S2G_GO_Activated_EF_genes-Unnamed_11
Genes (88): LIG1, PSRC1, RFC1, CEP152, CALM1, FANCA, BUB1, CENPI, RAD51B, MCM7, CHEK1, FANCB, MSH5, E2F1, MCM6, SMC4, MCM2, SPAST, CDC20, CENPF, CCNA2, CDK2, FOXM1, MSH6, CCNB1, CDK1, NDC1, CKS2, CKAP5, FANCD2, KIFC1, BUB1B, KIF23, MRE11, POLE2, HJURP, POLE, CCNF, INCENP, ALMS1, BRCA2, NCAPH, RAD51, PCNA, RAD51AP1, STMN1, MAD2L1, CDC25A, FAAP24, H2AZ1, NCAPD3, MAD2L2, CENPU, CENPE, CDKN3, DLGAP5, CKS1B, POLD1, FEN1, HSP90AA1, CCND1, NCAPG2, CENPC, BLM, MCM3, TBCD, HMGB2, RFC4, DNA2, BCL7A, PLK1, RUVBL1, POLA1, H2BC9, CENPK, NEK2, DYNLT2, NCAPG, MCM5, DDX11, MCM4, KNTC1, BRCA1, CDC25C, CENPA, RPA1, CDK5RAP2, CEBPG

Column: media-2.xlsx-S2G_GO_Activated_EF_genes-Unnamed_12
Genes (91): MCM7, CDKN2C, CCNF, DLGAP5, WRAP53, FANCB, BLM, POLD3, CHEK1, RFC1, UBE2V2, NCAPH, CENPC, CEP72, MCM4, PLK1, EZH2, RPA3, MRE11, SLAIN1, POLE2, RPA1, PSRC1, SMC4, FANCD2, RAD9A, ENDOG, CETN3, LIG1, MSH6, FOXM1, CDC20, MSH5, POLD1, CKAP5, CDK1, ALMS1, ISL1, CENPH, E2F1, POLE, MAD2L1, CENPN, PPP1CC, CDK2, PCNA, MCM6, SMC2, NCAPH2, TBCD, TOP2A, BRCA2, CCNA2, SPAST, KIF11, CCNB1, RAD51, CENPF, TIMELESS, ECT2, RAD51B, EIF4EBP1, BRCA1, DNA2, BUB1B, H2AZ1, RFC2, MYBL2, CDKN2D, AURKA, CDC25A, CKS2, PTTG1, MAPT, CEP135, RUVBL1, NDC80, CDC25C, MCM2, CENPI, BCL7A, MCM5, MCM3, RACGAP1, PRIM1, INCENP, TEX15, FANCA, POLA1, HELLS, XRCC3

Column: media-2.xlsx-S2G_GO_Activated_EF_genes-Unnamed_13
Genes (113): CENPF, CENPK, FKBP4, RAD23A, EXO1, CCP110, DNA2, CDC25C, RAD9A, CHEK1, CDC45, FANCB, LIG1, NEK2, MCM4, EPC1, MCM3, SLAIN1, CCNF, PLK4, POLD1, NASP, CENPM, RAD51B, CKAP5, POLD3, RFC3, CDC7, BRCA1, FEN1, CENPE, TTK, NEFH, FANCA, TUBB4A, FANCG, RAD54L, RFC1, CCNB1, CEP135, RBL1, CEBPG, RAD51, OIP5, CDKN2C, MRE11, POLE2, FANCD2, MAD2L2, CENPH, CKS1B, EIF4EBP1, CENPC, KIF11, INCENP, RRM1, NCAPD3, CDC25A, USP1, KIFC1, MCM7, POLA1, MCM5, MCM2, STMN1, DDX11, CENPN, PRIM1, ALMS1, CDK5RAP2, PCNA, PCLAF, HMGB2, RPA1, ORC1, RUVBL1, SPAST, CES1, ESRRB, BRIP1, CDKN2D, DTL, HELLS, POLA2, AURKA, MSH2, CENPA, TRIP13, SMC2, BLM, TOP2A, BRCA2, POLRMT, FOXM1, NCAPH, BUB1, RPA3, POLE, MCM6, TBCD, CDK1, NCAPH2, PLK1, RFC2, CCNA2, CDK2, E2F1, SPAG5, SMC4, CDC20, MSH5, TOPBP1, DCLRE1A

Column: media-2.xlsx-S2G_GO_Activated_EF_genes-Unnamed_14
Genes (116): CENPU, HMGB2, ORC1, AURKA, ENDOG, PKHD1, RFC1, EZH2, TRIP13, CPAP, HMGB1, CDKN2D, RAD23A, FANCG, RPA3, CDC25A, MSH6, PRIM1, NCAPH, MND1, MRE11, NCKAP1L, EXO1, RRM1, MAD2L1, POLE2, AURKB, TUBB4A, NEK2, POLD3, MCM5, DNA2, KNTC1, POLA1, CCNB2, TTK, LIG1, ITGB3BP, CDC45, RAD51AP1, NUSAP1, ESRRB, TIMELESS, RANGRF, DYNLT2, CENPF, RAD51B, CENPE, MCM2, INCENP, UBE2V2, GINS1, BUB1, MCM4, E2F1, ECT2, CCNA2, PCNA, MAD2L2, RFC3, NCAPD2, CDK1, KIFC1, CDC20, DTL, RFC4, POLD1, DHFR, CENPA, BRCA2, FANCD2, DDX11, CEP135, RAD51, CCP110, CENPK, CDC7, TOP2A, EIF4EBP1, FANCB, MCM6, RPA1, CKAP5, CENPC, RAD9A, PLK4, NDC80, FEN1, FOXM1, CENPH, RRM2, DCLRE1A, CHEK1, CEP152, CCNB1, ESPL1, CENPI, GMNN, CDC25C, MCM7, PLK1, MCM3, MDC1, BUB1B, CDK2, POLE, STMN1, BRCA1, MAPT, RFC2, MSH2, NCAPH2, TBCD, TONSL, AAAS, NCAPG

Column: media-2.xlsx-S2G_GO_Activated_EF_genes-Unnamed_15
Genes (124): RFC2, CENPM, CDK1, PCLAF, CLSPN, HMGB1, ALMS1, POLD1, SAC3D1, EZH2, POLE, RAD54L, RAD51B, CHEK1, POLD3, KIF22, POLA1, CKS2, CDC25A, NCAPG, CALM1, INCENP, XRCC2, CCP110, RNASEH2A, TOPBP1, MCM5, MRE11, RAD9A, CENPH, CKS1B, CENPQ, CCNA2, SMC2, DHFR, BRCA2, MCM6, MAD2L2, BUB1, RPA3, TRIP13, TERT, CDC20, ORC1, CENPA, CDT1, HMGB2, CDKN2D, PRC1, MCM4, NCAPH2, CHEK2, DDX11, NASP, DLGAP5, MSH2, FKBP4, FANCI, CKAP5, RFC1, NTHL1, MYBL2, TOP2A, GPSM2, STMN1, BUB1B, PTTG1, RRM2, FANCA, FEN1, AURKB, MCM7, H2BC9, NSD2, DDB2, PLK1, KIF23, RECQL, RAD51, FBXO5, CENPI, RAB3A, E2F1, GINS2, E2F2, POLA2, TK1, RFC3, PAXIP1, MSH6, TTK, FANCD2, SFI1, PCNA, DNA2, FOXM1, LIG1, CRMP1, UBE2T, CDK5RAP2, H2AZ1, CENPC, TUBB4A, NCAPG2, RFC4, CDC45, MCM2, CENPF, CDK2, CENPE, CDC25C, POLQ, NDC1, SMC4, AAAS, HMMR, PARP2, RPA1, TPX2, PRIM1, ID2, SASS6, CEP135, RAD54B

Column: media-2.xlsx-S2G_GO_Activated_EF_genes-Unnamed_16
Genes (128): DAB1, DHFR, RPA3, GINS1, TUBA1B, HMGB1, KNTC1, MAD2L1, DDX11, PLK1, TFAP2B, HSP90AA1, CDK5RAP2, CKAP2, ID2, MCM5, TACC3, TUBB4A, HMMR, MSH2, CCP110, MRE11, MIS18BP1, RAD51AP1, DDB2, NASP, PSRC1, AURKA, SMC2, FANCM, UBE2C, CKS1B, CDK2, CDC20, PTTG1, TYMS, DUT, PARPBP, POLE2, TBCD, RAD51, CEP135, CDC7, FANCD2, CENPX, CCNA1, AURKB, CENPE, MAD2L2, NUSAP1, STMN1, EXO1, FANCI, TTK, FOXM1, CENPA, PRC1, CDC25A, POLE, CENPF, MCM6, MAPT, OIP5, RAD51B, CDCA8, NCAPD2, MCM7, RUVBL1, TMSB15A, CENPU, ENDOG, CDKN2C, FEN1, RRM1, RFC2, POLA2, TERT, DNMT1, FANCA, CENPN, CEP72, PARP2, CHEK1, PCNA, POLA1, XRCC3, CDKN2D, TRIP13, PRIM1, TOPBP1, POLD3, TICRR, MSH5, SPAST, CCNB1, CCNA2, CDC25C, RFC4, INCENP, UBE2V2, RPA1, BUB1B, WDR62, E2F2, POLD1, NCAPG2, LIG1, DNA2, DTL, NEK2, BUB1, MSH6, SFI1, ORC1, GINS4, ID4, MCM3, CDCA5, E2F1, MCM2, TEX15, CKAP5, NEIL3, RFC3, RAD9A, WRAP53, CDC45, KIF11

Column: media-2.xlsx-S2G_GO_Activated_EF_genes-Unnamed_17
Genes (123): INCENP, CENPI, DTL, CCDC61, CALM1, RAD9A, RRM2, CCNB2, DDX11, RNASEH2C, AURKA, CENPS, NEIL3, MSH5, FANCD2, RPA3, ORC1, UBE2S, CEBPG, CPAP, FEN1, TOPBP1, ITGB3BP, HMGB1, CENPF, PLK4, RPA1, MCM6, CDK2, MCM4, TUBB4A, TRIP13, USP1, MKI67, GINS1, DBF4B, POLQ, FANCM, TUBGCP3, CCNB1, RFC1, POLE2, UBE2C, MRE11, HJURP, RFC4, XRCC3, SMC4, CDKN3, PTTG1, CKAP5, PCNA, POLE, RFC3, WRAP53, TUBA1B, MSH2, CDC25A, RAD51, CDC7, CENPC, DDB2, KIF23, RANGRF, TOP2A, CETN3, CDKN2C, SHCBP1, ENDOG, FANCA, EXO1, MCM2, SPAG5, E2F1, NASP, CENPK, RAD51AP1, CDT1, CDCA8, HSP90AA1, MYBL2, MAD2L1, POLA2, KIFC1, RFC2, MCM8, CDK1, CDKN2D, CDC45, NCAPD3, KNTC1, INIP, MCM7, CCP110, CKS2, POLD3, CDK5RAP2, TRAIP, PLK1, FANCB, NCAPG2, PCLAF, CHTF18, DCC, CDC25C, SLAIN1, CHEK1, SFI1, POLA1, ID4, POLD1, ESPL1, TIMELESS, SSRP1, XRCC2, NCAPG, NEK2, NDC80, BUB1B, BRIP1, ATAD5, MCM3, PRIM1

Column: media-2.xlsx-S2G_GO_Activated_EF_genes-Unnamed_18
Genes (127): RECQL4, CDK5RAP2, HSP90AA1, MYBL2, CCNA1, PRC1, UBE2S, PCLAF, EZH2, PLK4, NEK2, TERT, E2F2, DCLRE1B, LSM4, BRIP1, MCM5, CPAP, KIF14, CCNF, RFC3, POLE, PARP2, CDK2, NDC80, SPAST, CENPF, XRCC3, CHEK1, ESPL1, MAPT, TOP2A, ECT2, ORC1, CEP135, FANCD2, CCNB1, MAD2L2, MCM8, CDKN2D, TPX2, FOXM1, CHEK2, TEX15, RPA3, EPC1, NASP, RAD51AP1, PRIM1, KIF11, CENPH, POLE2, POLA1, TUBGCP3, INCENP, HJURP, NCAPH, FGFR4, HMGB2, RPA1, PLK1, TBCD, RFC2, MDC1, RFC4, MND1, MSH2, H2AZ1, CDK1, GMNN, INIP, RAD51, MED22, PDXP, FANCB, ZGRF1, UBE2T, DNMT1, POLA2, TUBB4A, RAD54L, CENPN, CNTRL, EXO1, UBE2V2, KIF22, NEIL3, CDKN2C, RECQL, CRMP1, MCM7, RAD54B, RFC1, CENPE, MRE11, RAD9A, POLD3, KIF20A, DSCC1, CLSPN, DLGAP5, POLD1, CDT1, CKAP5, LIG1, DBF4B, TRIP13, CDC20, MAD2L1, SFI1, FKBP4, MSH5, MCM3, NCAPG, DDX11, KDM4D, CENPW, AURKB, RUVBL1, DNA2, TMSB15A, DTL, SSRP1, RAD51B, CDC25C, MKI67, MCM4

Column: media-2.xlsx-S2G_GO_Activated_EF_genes-Unnamed_19
Genes (118): CENPF, RAD51, PLK4, TAF5, CKS1B, TTK, RPA3, SASS6, CYRIA, CENPA, NCAPH2, MCM4, INCENP, MAD2L1, HMGB1, CCNA1, AURKA, TOPBP1, KIF20A, XRCC3, PRIM1, FANCI, ESPL1, USP1, RAD9A, ECT2, CENPI, CEP131, RFC4, EXO1, EME1, SMC4, BRIP1, MCM2, KIF23, NDC80, POLD1, CDC7, FIGNL1, CDCA5, CDC20, GINS1, CKAP2, DDX11, FBXO5, ZWINT, PSRC1, POLE, CDKN2D, SFI1, E2F1, MCM5, TIMELESS, LMNB1, TBCD, KIFC1, RAD51AP1, MAD2L2, KIF11, HSP90AA1, RFC2, PTTG1, FEN1, HROB, CDC25A, CDK2, RAD51B, CDT1, UBE2C, NCKAP1L, FANCD2, CENPN, DNA2, CCNF, FANCM, PPP1CC, DLGAP5, GMNN, FAAP24, MCM6, MED22, MRE11, NEK2, KNL1, MDC1, TICRR, SGO2, CLSPN, POLD3, RMI2, RAD54L, CHEK2, PLK1, PARP2, CCP110, EPC1, CDK1, MCM10, FANCG, PRC1, DTL, CDC45, RPA1, PCNA, CIT, CNTRL, POLE2, RFC3, TONSL, FOXM1, FANCA, TUBB4A, CHEK1, MYBL2, PAX6, ORC1, TPX2, FANCB

Column: media-2.xlsx-S2G_GO_Activated_EF_genes-Unnamed_20
Genes (113): SMC2, MSH2, CDH23, TOPBP1, PCNA, TRAIP, TMSB15A, RANGRF, RFC3, RECQL, PRIM1, MAD2L2, MCM3, CDC20, ZRANB3, POLA1, DNMT1, SLAIN1, ALMS1, RFC4, NUF2, E2F1, CCNA1, CNTRL, CENPC, ESPL1, RAD51B, HMGB1, MRE11, NDC1, MSH6, NDC80, INCENP, CENPX, CENPA, PLK1, GINS2, POLD3, MCM8, KNTC1, NEK2, MCM5, PLK4, BRIP1, FBXO5, PSRC1, CKS2, RPA3, SPAST, CDC25A, TPX2, DNA2, TICRR, TRIP13, MCM6, AURKB, UBE2V2, FLT4, UBE2C, PKHD1, GINS1, KIF4A, WDR62, TUBA1B, ISL1, CHEK2, RAD9A, PARP2, TTK, RAD51, KIF11, DBF4, POLQ, SLF1, CCNB2, CENPK, CHAF1B, RUVBL1, DDX11, EME1, CDT1, MAPT, CEP152, CDK1, KIFC1, RMI2, RPA1, FANCM, EPC1, POLE2, EIF4EBP1, MAD2L1, XRCC3, H2AZ1, SGO1, EXO1, RFC1, MCM7, RRM1, CHEK1, E2F2, KIF22, TAF5, MDC1, CDC7, CDC25C, ZWINT, CEP131, FANCD2, FANCG, AURKA, PCLAF, SPC25
